Paper: PMC9164562
Gene lists read by software from the paper's tables and supplementary files (Rummagene). Names were converted to human gene symbols, whatever the organism studied; row order is not kept.

Column: 12863_2022_1059_MOESM2_ESM.xlsx-Genes_in_Kegg_p53_pathway-symbol
Caption: GSE49710 and GSE85047 datasets. The prognosis of these 68 genes is shown in the **supplementary table**  Additional file 2
Genes (68): CDK4 THBS1 IGFBP3 CDK6 TSC2 CCNG2 SHISA5 DDB2 STEAP3 CDKN1A CCNE1 CHEK2 PERP PPM1D TNFRSF10B APAF1 BID SERPINE1 PMAIP1 PIDD1 CDK1 RPRM GADD45G SERPINB5 RRM2 ATM TP53I3 BBC3 MDM2 CCNE2 RRM2B GADD45B MDM4 SIAH1 CDKN2A CCND3 CHEK1 TP73 ZMAT3 CCNB1 SESN2 CYCS CASP9 CCND2 CASP3 FAS TP53 BAX CDK2 GADD45A CCNB3 CD82 SFN PTEN IGF1 SESN1 CCNB2 CCND1 CCNG1 TP53AIP1 ATR COP1 GTSE1 EI24 SESN3 RCHY1 CASP8 ADGRB1

Column: 12863_2022_1059_MOESM2_ESM.xlsx-TARGET-Univariate_cox_regression_analysis_of_the_prognosis_of_the_genes_in_Kegg_p53_pathway_in_TARGET_dataset
Caption: GSE49710 and GSE85047 datasets. The prognosis of these 68 genes is shown in the **supplementary table**  Additional file 2
Genes (66): SESN3 ZMAT3 CDK4 CDK6 CASP3 STEAP3 SIAH1 CCNB3 CCND2 TP53AIP1 TSC2 CDKN2A MDM4 PPM1D BID APAF1 CCND1 CHEK1 PMAIP1 BBC3 CCNE1 CCNE2 MDM2 CD82 TP53I3 GTSE1 SESN2 CCNB2 CCNB1 CCNG2 CHEK2 CASP9 RCHY1 CCND3 RRM2B PTEN CYCS CDK1 RRM2 CDK2 SHISA5 CASP8 CCNG1 ATR SESN1 GADD45A FAS PIDD1 ADGRB1 IGFBP3 CDKN1A SFN ATM GADD45B GADD45G BAX EI24 TNFRSF10B DDB2 TP73 PERP RPRM SERPINE1 IGF1 THBS1 TP53

Column: 12863_2022_1059_MOESM2_ESM.xlsx-E-MTAB-161-Univariate_cox_regression_analysis_of_the_prognosis_of_the_genes_in_Kegg_p53_pathway_in_E-MTAB-161_dataset; 12863_2022_1059_MOESM2_ESM.xlsx-E-MTAB-1781-Univariate_cox_regression_analysis_of_the_prognosis_of_the_genes_in_Kegg_p53_pathway_in_E-MTAB-1781_dataset; 12863_2022_1059_MOESM2_ESM.xlsx-E-TABM-38-Univariate_cox_regression_analysis_of_the_prognosis_of_the_genes_in_Kegg_p53_pathway_in_E-TABM-38_dataset
Caption: GSE49710 and GSE85047 datasets. The prognosis of these 68 genes is shown in the **supplementary table**  Additional file 2
Genes (40): CYCS CASP3 SESN1 PPM1D SERPINE1 MDM2 BBC3 CASP9 CDKN1A CCNB2 CCND1 SESN2 MDM4 CDK6 APAF1 CCNE2 TP53 CDK2 RRM2 THBS1 TP73 GTSE1 ATM CASP8 CDKN2A CDK4 TSC2 SIAH1 IGF1 GADD45B CCNB1 BAX SFN CHEK2 PTEN ATR SESN3 DDB2 CCNE1 BID

Column: 12863_2022_1059_MOESM2_ESM.xlsx-E-MTAB-8248-Univariate_cox_regression_analysis_of_the_prognosis_of_the_genes_in_Kegg_p53_pathway_in_E-MTAB-8248_dataset
Caption: GSE49710 and GSE85047 datasets. The prognosis of these 68 genes is shown in the **supplementary table**  Additional file 2
Genes (63): CASP3 CDK4 STEAP3 RRM2B RRM2 RCHY1 SERPINE1 PERP CCNB2 CDKN1A THBS1 TP53I3 MDM4 CCNG2 CD82 CCND1 SIAH1 CCND2 PPM1D SERPINB5 BAX CHEK2 CYCS CCNE2 SHISA5 ZMAT3 SFN FAS GADD45B CCNB1 CCNB3 CCNG1 CASP9 MDM2 IGFBP3 ATM RPRM TP53 SESN1 CDK6 SESN3 CDK2 TNFRSF10B ATR BBC3 IGF1 TP73 COP1 SESN2 CCND3 CASP8 GADD45G PTEN DDB2 CHEK1 BID TSC2 CDKN2A EI24 GADD45A CCNE1 PMAIP1 GTSE1

Column: 12863_2022_1059_MOESM2_ESM.xlsx-GSE16476-Univariate_cox_regression_analysis_of_the_prognosis_of_the_genes_in_Kegg_p53_pathway_in_GSE16476_dataset; 12863_2022_1059_MOESM2_ESM.xlsx-GSE85047-Univariate_cox_regression_analysis_of_the_prognosis_of_the_genes_in_Kegg_p53_pathway_in_GSE85047_dataset
Caption: GSE49710 and GSE85047 datasets. The prognosis of these 68 genes is shown in the **supplementary table**  Additional file 2
Genes (65): FAS RRM2B CDKN1A CDK4 CCND1 CCNB3 SESN2 BAX TP53AIP1 TSC2 EI24 CCNG1 BID CDK1 TP73 CCNB1 CDK2 DDB2 CASP3 CD82 CDK6 STEAP3 SHISA5 GTSE1 CYCS PMAIP1 BBC3 IGF1 GADD45B GADD45A CHEK2 SESN1 CHEK1 CCNG2 ATR CCND2 TP53 CDKN2A CCND3 APAF1 IGFBP3 RRM2 CASP9 SERPINB5 MDM2 PPM1D CCNE2 GADD45G CASP8 SESN3 CCNE1 MDM4 THBS1 ATM RCHY1 SERPINE1 TNFRSF10B PTEN ZMAT3 TP53I3 SIAH1 RPRM SFN CCNB2 PERP

Column: 12863_2022_1059_MOESM2_ESM.xlsx-GSE49710-Univariate_cox_regression_analysis_of_the_prognosis_of_the_genes_in_Kegg_p53_pathway_in_GSE49710_dataset
Caption: GSE49710 and GSE85047 datasets. The prognosis of these 68 genes is shown in the **supplementary table**  Additional file 2
Genes (41): CHEK2 FAS BID CCND1 SESN1 STEAP3 CCNE1 RRM2 ATR CCND3 SFN CDKN1A MDM2 TP73 CCND2 RPRM BBC3 SERPINB5 CASP3 SHISA5 IGF1 COP1 MDM4 EI24 PTEN CDK2 CCNG1 PERP RCHY1 IGFBP3 CDK4 SERPINE1 GTSE1 CCNB3 SESN2 THBS1 PMAIP1 CYCS CDKN2A TP53 CASP8
